Source: Rummagene, which extracts columns of genes from supplementary tables. Genes are given as human symbols even where the study used another organism, and not in the table's order.

Genes (20): ALB, ANKRD17, ANO2, ATP1B1, CAMK2D, CCNI, CRY1, CXCL5, DTNBP1, KCNS1, KRTCAP3, MSMB, NPFFR2, NPY4R, OVGP1, PCDH18, SLC19A2, SLC41A2, TMEM263, WASHC2C
Column: ECE3-9-13477.nxml--Candidate_gene
Caption: or the number of fixed SNPs in a window. We identified 90 windows across **3**  Genetic divergence measured within candidate gene regions (identified a priori)Bill morphologyBMP4calm1aNOG2LbGREM1bWISP3WNT1WNT11WNT16cWNT3AWNT5ABill morphology and kidney functionWNT4aKidney functionMAPK13SLC6A1aSLC6A2SLC6A3bSLC6A4aSLC6A4a, cSLC6A5SLC6A6SLC6A7SLC6A8SLC6A9aSLC6A10bSLC6A11SLC6A12SLC6A13SLC6A14SLC6A15cSLC6A16bSLC6A17SLC6A18bSLC6A19SLC6A20SLC8A1SLC8A2SLC8A3SLC34A1SLC34A2SLC34A3bSLC28A1SLC28A2bSLC28A3SLC24A1SLC24A2bSLC24A3bSLC24A4aSLC24A5SLC24A6bSLC23A1aSLC23A2SLC23A3SLC23A4bSLC20A1SLC20A2SLC13A1cSLC13A2cSLC13A3SLC13A4SLC13A5SLC10A1SLC10A2SLC10A3bSLC10A4SLC10A5bSLC10A6bSLC10A7bMelanic plumageSLC45A2MC1RTYRP1cNest initiation timingCRY1aCRY2NPAS2aCIPCCLOCKMAPK10aMAPK8MAPK9PER1bPER2PER3

Genes (75): BMP4, CCN6, CIPC, CLOCK, CRY1, CRY2, GREM1, MAPK10, MAPK13, MAPK8, MAPK9, MC1R, NPAS2, PER1, PER2, PER3, SLC10A1, SLC10A2, SLC10A3, SLC10A4, SLC10A5, SLC10A6, SLC10A7, SLC13A1, SLC13A2, SLC13A3, SLC13A4, SLC13A5, SLC20A1, SLC20A2, SLC23A1, SLC23A2, SLC23A3, SLC24A1, SLC24A2, SLC24A3, SLC24A4, SLC24A5, SLC28A1, SLC28A2, SLC28A3, SLC34A1, SLC34A2, SLC34A3, SLC45A2, SLC6A1, SLC6A11, SLC6A12, SLC6A13, SLC6A14, SLC6A15, SLC6A16, SLC6A17, SLC6A18, SLC6A19, SLC6A2, SLC6A20, SLC6A3, SLC6A4, SLC6A5, SLC6A6, SLC6A7, SLC6A8, SLC6A9, SLC8A1, SLC8A2, SLC8A3, SLC8B1, TYRP1, WNT1, WNT11, WNT16, WNT3A, WNT4, WNT5A
Column: ECE3-9-13477.nxml--Candidate_Gene

Genes (127): ABCC9, ACAP3, ADAMTS3, ADAT1, AGA, ALB, ALYREF, ANAPC11, ANO2, ANXA8, AP1G1, ARCN1, ARFGEF2, ARL16, ARSJ, ASB5, ASPSCR1, ATP1B1, BAK1, BCL9L, BCLAF1, BLZF1, C1orf159, CAMK2D, CCDC181, CCDC191, CCNG2, CCNI, CDC23, CENATAC, CEP70, CFAP221, CHST4, CHST5, CLDN22, CNOT6L, COL8A1, CPTP, CXCL5, DBI, DDX6, DHODH, DHX38, DPF3, DTX3L, DUSP10, ESYT3, F5, FAM53A, FRAS1, GFRA4, GPM6A, GRAMD1C, HYOU1, IFT46, INTS11, JAKMIP2, KDM3B, KMT2A, LDHB, LRRC45, MAFG, MAP3K5, MAP3K7, MAP7, MARK1, MCAT, MSMB, MTARC2, MYADML2, NCOA3, NEIL3, NME7, NPFFR2, NPY4R, NTF3, OVGP1, P4HB, PARP14, PARP9, PARVB, PARVG, PCDH18, PCYT2, PHLDB1, PHLPP2, PLA2G10, POU3F2, PREX1, QTRT2, RASSF6, RFNG, RGCC, RGS6, RPS25, SAMM50, SCNN1A, SCNN1G, SCTR, SCUBE1, SDF4, SEPTIN11, SHROOM3, SLC19A2, SLC37A4, SOWAHB, SPCS3, ST3GAL6, STEAP3, SULF2, TAS1R3, TAT, TMEM231, TMEM25, TMEM37, TRAPPC4, TTC36, TTLL12, UBE2J2, UGT8, VEGFC, VPS11, VWF, WASHC2C, WDR17, WWC2, ZNF821
Column: ECE3-9-13477-s001.docx-2-Maker_Annotation
Caption: sex, from marshes along the northeastern coastline of the United States (Figure 1; Table **S1**)  Click here for additional data file

Genes (105): ADAMTS3, ADAT1, AGA, ALB, ALDH1L2, ALG2, ANO2, ANXA8, AP1G1, APPL2, AR, ARCN1, ARSJ, ASB5, ATP1B1, BCL9L, BLZF1, CAMK2D, CCDC181, CCNG2, CDC23, CENATAC, CHST11, CHST4, CHST5, CNOT6L, COL8A1, CRY1, CXCL5, DDX6, DHODH, DHX38, DUSP10, EDA2R, ELF2, F5, FAM53A, FGD5, GFRA4, GPM6A, HYOU1, IARS2, IFI6, IFT46, IL21R, INPP4B, JAKMIP2, KCNA1, KDM3B, KMT2A, MDH1, MGARP, MRPS25, MSMB, MTERF2, NAA15, NCOA3, NDUFA9, NEIL3, NME7, NPFFR2, NPY4R, NR2C2, NTF3, OPHN1, OVGP1, PARVB, PARVG, PCDH18, PELI1, PHLDB1, PHLPP2, RAB33B, RAB3GAP2, RBSN, RFX4, RGCC, RPS25, SAMM50, SEC61B, SETD7, SLC19A2, SLC37A4, SLC41A2, SPCS3, ST3GAL6, SULF2, TAT, TMEM231, TMEM25, TMEM263, TRAPPC4, TRH, TTC36, TXNRD1, UGP2, UGT8, VEGFC, VPS11, VPS54, VWF, WASHC2C, WASHC4, WDR17, ZNF821
Column: ECE3-9-13477-s001.docx-3-Maker_Annotation
Caption: sex, from marshes along the northeastern coastline of the United States (Figure 1; Table **S1**)  Click here for additional data file

Genes (124): ADAMTS3, AGA, ALB, ALDH1L2, ANKRD17, ANO2, ANXA8, APPL2, AR, ARHGEF5, ARSJ, ASB5, ATP1B1, B4GALT5, BLZF1, C3orf38, CA7, CAMK2D, CASP3, CCDC181, CCNG2, CCNI, CD86, CENPU, CHST11, CMTM3, CNOT6L, COL6A3, COL8A1, COX7A2L, CPOX, CRY1, CSE1L, CSTB, DTNBP1, EDA2R, EFTUD2, EXOC6B, EYA1, F5, FAM187A, FAR1, FMNL1, FRAS1, GJC1, GPN1, GPR63, HELT, HEMK2, HYDIN, INPP4B, IRF2, JCAD, KCNB1, KCNS1, KIF18B, KPNA1, KRTCAP3, LRRFIP1, MAP3K14, MATN4, MIX23, MLPH, MRPL1, MSMB, MTA3, MTERF2, MYO1D, NAE1, NDUFAF4, NEIL3, NMBR, NME7, NMT1, NPFFR2, NPY4R, NRBP1, NTF3, OPHN1, PCDH11X, PCDH18, PIGT, PLCD3, PRKDC, RASSF6, RB1CC1, RBPJL, RFX4, RGCC, SASH1, SCUBE1, SDC4, SEPTIN11, SERPINB10, SERPINB5, SFT2D2, SLC19A2, SLC32A1, SLC41A2, SLC7A11, SPCS3, ST18, ST3GAL6, STAU1, STK4, SYS1, TBXT, TERB1, TIPRL, TMEM200C, TMEM263, TTF2, UBE2V2, UFL1, UGT8, VEGFC, VTA1, VWF, WASHC2C, WASHC4, WDR17, WNT4, ZNF512, ZNF654
Column: ECE3-9-13477-s001.docx-4-Maker_Annotation
Caption: sex, from marshes along the northeastern coastline of the United States (Figure 1; Table **S1**)  Click here for additional data file

Genes (63): ADAMTS3, ALDH1L2, ANXA8, APPL2, AR, ARSJ, ASB5, ATP1B1, B4GALT5, BLZF1, CA7, CAMK2D, CCDC181, CHST11, COL6A3, CSE1L, DTNBP1, EDA2R, EYA1, F5, FAR1, FMNL1, HEMK2, HYDIN, INPP4B, KCNB1, KCNS1, LRRFIP1, MAP3K14, MATN4, MLPH, MSMB, MYO1D, NAE1, NME7, NPFFR2, NPY4R, OPHN1, PCDH11X, PCDH18, PIGT, PRKDC, RB1CC1, RBPJL, RGCC, SCUBE1, SDC4, SERPINB10, SERPINB5, SLC19A2, SLC41A2, SLC7A11, ST18, STAU1, STK4, SYS1, TERB1, UBE2V2, UGT8, VEGFC, WASHC2C, WASHC4, WDR17
Column: ECE3-9-13477-s001.docx-5-Maker_Annotation
Caption: sex, from marshes along the northeastern coastline of the United States (Figure 1; Table **S1**)  Click here for additional data file

Genes (63): ADAMTS3, AGA, ALB, ALDH1L2, ANKRD17, ANO2, ANXA8, APPL2, AR, ARSJ, ASB5, ATP1B1, BLZF1, CAMK2D, CCDC181, CCNG2, CCNI, CHST11, CNOT6L, CRY1, CXCL5, DTNBP1, EDA2R, F5, FRAS1, GPN1, INPP4B, KRTCAP3, MATN4, MCM4, MSMB, MTERF2, NEIL3, NME7, NPFFR2, NPY4R, NRBP1, NTF3, OPHN1, OVGP1, PCDH18, PIGT, PRKDC, RASSF6, RBPJL, RFX4, RGCC, SDC4, SEPTIN11, SLC19A2, SLC41A2, SPCS3, STK4, SYS1, TMEM263, UBE2V2, UGT8, VEGFC, VWF, WASHC2C, WASHC4, WDR17, ZNF512
Column: ECE3-9-13477-s001.docx-6-Maker_Annotation
Caption: sex, from marshes along the northeastern coastline of the United States (Figure 1; Table **S1**)  Click here for additional data file

Paper: PMC6912898
